Paper: PMC9817062
Source: Rummagene, which extracts columns of genes from supplementary tables. Genes are given as human symbols even where the study used another organism, and not in the table's order.

Column: JCTH-11-314-s005.xlsx-Sheet1-Unnamed_5
Caption: There were 439 viral integration sites in 10 liver samples (**Supplementary Table 5**)  HBV integration sites  Click here for additional data file
Genes (159): A1CF, ACADM, ACIN1, ADARB2, ADCY2, ADCY5, AFF1, ALB, ALDOB, ALMS1, ANKRD7, ANTXR1, APOB, ARAP2, ARHGAP39, ARID5B, ARL6IP5, ARMC8, ATF7IP, BICD1, BLK, BRINP3, C2CD3, CCSER1, CD8B, CDK15, CFAP44, CHKA, CHODL, CNTNAP3, COL14A1, COL4A1, COMMD1, CPS1, CSMD1, CTNNA2, DDR2, DENND2A, DERA, DLC1, DLG2, DPH6, DPYD, DPYS, DUSP10, ECE1, EFCAB14, EMSY, ENTREP2, FAM111B, FAM13B, FASN, FBXW7, FHIT, FLI1, FN1, FOLH1, FREM1, GALNT13, GALNTL6, GDF5, GNA11, GOLGA1, GRIA2, GRIK2, GRXCR2, GSAP, GSK3B, GSTA1, GTF2H2C, GTF2I, HAVCR1, HIBCH, HOXD3, HS6ST3, KAZN, KCNH7, KCNQ3, KIF16B, KIF21A, KLHL6, LAMB4, LINGO2, LPIN2, LRRC20, LRRTM4, LY96, MAGED4B, MAML3, METTL15, MGA, MOB3B, MROH8, MTUS1, MYO5B, NDST1, NEBL, NETO1, NFASC, PAMR1, PANK2, PCSK6, PITPNC1, PLA2G2A, PLCE1, POR, PPL, PPP5C, PRKG1, PRRG4, PTCHD4, PTK2, PTPRD, RABGAP1L, RAD52, REEP1, RHOBTB3, ROBO1, RPS6KA3, SCAF8, SCAMP5, SEC23B, SEMA6B, SIGLEC7, SLC22A1, SLC22A7, SLC24A2, SLC44A5, SLC7A7, SLC9A9, SMOC1, SMOC2, SORBS1, SORBS2, STAC, STYX, TBC1D19, TENM2, TIMELESS, TMED3, TMEM117, TPM1, TRIM61, TRPM8, TSC1, TTC23L, TTC3, TTC39B, TYK2, UPP2, USP6NL, WDPCP, WDR37, WDR41, WRAP53, WWOX, XRCC5, ZDHHC14, ZNF705G
